Paper: PMC12255067
Gene lists read by software from the paper's tables and supplementary files (Rummagene). Names were converted to human gene symbols, whatever the organism studied; row order is not kept.

Column: 12882_2025_Article_4276.nxml-Table_1-Gene
Genes (6): BCL2, GAPDH, HMOX1, MT-ND1, MT-ND5, PINK1
